Paper: PMC10197727
Source: Rummagene, which extracts columns of genes from supplementary tables. Genes are given as human symbols even where the study used another organism, and not in the table's order.

Column: media-2.xlsx-S15-Table_S15_Variants_in_RatCollection_impact_genes_with_human-GWAS_hits
Caption: Over the last six iterations of the rat reference, genome continuity has improved incrementally (**Table S1**)
Genes (2027): A1CF, AACS, AAMP, AAR2, ABCA3, ABCA4, ABCC1, ABCC2, ABCC4, ABCC5, ABCC8, ABHD15, ABR, ACACB, ACAD10, ACAP1, ACBD4, ACCS, ACCSL, ACE, ACOXL, ACP1, ACSF2, ACSL4, ACSM5, ACTA2, ACTRT2, ACTRT3, ACY3, ADAM11, ADAM15, ADAM22, ADAM23, ADAM8, ADAMTS12, ADAMTS13, ADAMTS14, ADAMTS16, ADAMTS20, ADAMTS4, ADAMTS7, ADAMTSL1, ADAMTSL4, ADARB1, ADCY4, ADCY5, ADGRB2, ADGRL2, ADNP, ADRA1A, ADRM1, AEBP2, AFTPH, AGBL1, AGBL3, AGBL4, AGBL5, AGFG1, AGK, AGPAT3, AGRP, AGTRAP, AHNAK, AHNAK2, AHR, AIF1, AIFM2, AIG1, AJUBA, AKAP10, ALDH5A1, ALG9, ALKBH5, ALMS1, ALOX15, ALPK2, ALPK3, AMBRA1, AMH, AMIGO3, AMPD1, AMZ1, ANGPTL6, ANK3, ANKAR, ANKIB1, ANKK1, ANKMY1, ANKRD11, ANKRD13A, ANKRD13B, ANKRD17, ANKRD23, ANKRD27, ANKRD30A, ANKRD33, ANKRD42, ANKRD55, ANKRD9, ANKS1B, ANO4, ANO5, ANO6, ANO9, AOPEP, AP3B1, AP3B2, AP3D1, AP4B1, AP4E1, APC, APEX1, APOA1, APOBR, APOF, APPBP2, ARAP1, ARAP3, ARB2A, AREG, ARFGEF1, ARHGAP1, ARHGAP15, ARHGAP19, ARHGAP23, ARHGAP26, ARHGAP32, ARHGAP35, ARHGAP6, ARHGAP9, ARHGEF17, ARHGEF6, ARID1A, ARID1B, ARID2, ARID4A, ARID4B, ARID5A, ARID5B, ARK2C, ARL15, ARL5C, ARMC3, ARRB1, ARRB2, ARRDC3, ARSB, ART1, ART4, ARVCF, ASAP1, ASAP2, ASCC3, ASIC4, ASIP, ASPSCR1, ASTN2, ASXL1, ASXL2, ATAD5, ATF7IP, ATG9B, ATN1, ATP11B, ATP12A, ATP13A4, ATP13A5, ATP2A2, ATP2C1, ATP2C2, ATP7A, ATP8A2, ATP8B2, ATRNL1, ATRX, ATXN2, ATXN2L, ATXN7L2, ATXN7L3, AUH, AURKB, AXDND1, AXIN1, AXL, B3GAT1, B3GLCT, B3GNT3, B3GNT8, B4GALT6, BACE2, BACH1, BAD, BAG3, BAG5, BAG6, BAHCC1, BAIAP2L1, BANP, BARHL2, BATF, BAZ2B, BBC3, BBOX1, BBS9, BCAN, BCAS1, BCAT2, BCCIP, BCL11A, BCL6, BCL6B, BCL7C, BCL9, BCL9L, BEND3, BEND6, BICRA, BIN1, BIRC6, BLTP3A, BMP1, BMP8B, BNC2, BNIPL, BOC, BOD1L1, BOLA1, BPTF, BRD1, BRD4, BRD7, BRD8, BRD9, BSDC1, BTG4, BTN2A2, BTN3A2, BTNL3, BZW2, C1QTNF4, C1QTNF5, C1RL, C2CD4A, C4A, C7, CA12, CA14, CA5A, CABIN1, CABP4, CACNA1A, CACNA1C, CACNA2D4, CAD, CAMK2D, CAMKK2, CAP2, CAPN1, CAPN12, CAPRIN1, CAPS2, CAPZB, CARHSP1, CARMIL1, CASKIN2, CASP8AP2, CAST, CATSPER3, CBLL1, CBR4, CC2D2A, CCBE1, CCDC102A, CCDC14, CCDC24, CCDC33, CCDC6, CCDC63, CCDC69, CCDC71, CCDC8, CCDC85C, CCDC89, CCDC9, CCK, CCM2L, CCNG1, CCNK, CCNL2, CCSER1, CCT6A, CD244, CD276, CD2BP2, CD300LF, CD4, CD5, CDC123, CDC14A, CDC20, CDC25A, CDC42BPB, CDCA7L, CDCP1, CDH19, CDH22, CDH23, CDH24, CDH4, CDH9, CDHR3, CDK12, CDK5RAP1, CDKL1, CDKN1B, CDT1, CEACAM20, CEBPE, CELSR1, CELSR3, CENPF, CENPT, CEP131, CEP164, CEP57L1, CEP70, CEP89, CERS4, CES5A, CFAP184, CFAP263, CFAP44, CGN, CGRRF1, CHAF1B, CHCHD2, CHD1L, CHD2, CHD3, CHD7, CHGA, CHI3L1, CHID1, CHIT1, CHMP7, CHN1, CHP2, CHRDL1, CHRNA6, CHST14, CHTF18, CIC, CILP2, CIMAP1C, CISD2, CIZ1, CLCF1, CLCN2, CLEC16A, CLEC2D, CLIP1, CLNS1A, CLOCK, CLP1, CLPB, CLSPN, CLSTN2, CLUH, CLUL1, CLVS2, CLYBL, CMC1, CNGB1, CNOT12, CNOT2, CNOT3, CNOT6, CNP, CNTN3, COASY, COBL, COG2, COG5, COL11A2, COL13A1, COL14A1, COL16A1, COL18A1, COL1A1, COL1A2, COL22A1, COL23A1, COL24A1, COL27A1, COL2A1, COL6A2, COL6A3, COL7A1, COL8A1, COMMD5, COP1, COPB1, CORIN, CORO1B, CORO2B, CORO7, CPA5, CPEB1, CPEB3, CPED1, CPLANE1, CPLX4, CPNE5, CPXCR1, CPXM2, CRADD, CRB1, CREB5, CREBZF, CRELD1, CRIP3, CRIPTO, CRISP2, CROCC, CRP, CRYAA, CRYBG1, CRYGN, CRYM, CRYZ, CSF2RA, CSMD2, CSNK1E, CSNK1G3, CSPG4, CSRNP3, CTBP2, CTF1, CTNND1, CTRB1, CTSO, CTU2, CX3CL1, CXCR6, CYC1, CYFIP1, CYLC2, CYP11B1, CYP27B1, CYP2W1, CYP7B1, DAB2, DAB2IP, DACT2, DAZL, DBR1, DBX1, DCAF1, DCAF12L1, DCBLD1, DCDC1, DCHS1, DCLRE1C, DCP1B, DCST1, DCUN1D1, DEFA6, DEGS1, DEGS2, DEK, DENND4B, DENND6B, DEPDC1B, DERL3, DGAT2, DGKD, DGKI, DGLUCY, DGUOK, DHRS3, DHX38, DIAPH1, DIP2A, DIS3, DISC1, DIXDC1, DLG5, DLGAP1, DLGAP5, DLL1, DLX2, DMBT1, DMD, DMRTA1, DMRTA2, DMWD, DNAH10, DNAH11, DNAH12, DNAH14, DNAH17, DNAH3, DNAH8, DNAJC13, DNM1, DOC2A, DOCK1, DOCK11, DOCK2, DOCK3, DOCK9, DOT1L, DPEP2, DPH6, DPY19L3, DPYD, DRG1, DSCAM, DSCAML1, DSPP, DSTYK, DUOX2, DUS2, DUS3L, DUSP1, DUSP10, DUSP15, DUSP16, DUSP26, DUSP9, DVL2, DXO, DYNC2LI1, DYRK1A, DYRK1B, DZIP3, E2F3, ECHDC1, ECRG4, EDA2R, EDEM2, EDN3, EEPD1, EFCAB7, EFHC2, EFNB3, EGFR, EGLN1, EGR1, EGR2, EGR4, EHMT2, EIF2AK4, EIF2S3, EIF3A, EIF3E, EIF4G1, EIF4G3, EIF5, ELAVL3, ELF1, ELL2, ELMO1, ELMO3, ELP4, EMID1, EMILIN1, EML2, ENAH, ENDOG, ENKD1, ENOSF1, ENPP4, ENTPD5, EP300, EP400, EPB41L1, EPB41L3, EPB41L4B, EPC2, EPHA6, EPHB2, EPHB3, EPHX3, EPM2AIP1, EPN3, EPS8L2, ERBB2, ERBB3, ERCC4, ERCC6L2, ERF, ERG, ESYT1, ESYT2, ETFDH, EVA1A, EXOC2, EYA4, F13A1, F5, FAF2, FAIM, FAM107B, FAM111A, FAM114A1, FAM120A, FAM171A1, FAM171A2, FAM227A, FAM8A1, FASLG, FASN, FAT3, FAT4, FBLIM1, FBLN1, FBRSL1, FBXL13, FBXL17, FBXL22, FBXO17, FBXO40, FBXW7, FBXW8, FCER1A, FCGBP, FCGR2A, FCHO2, FES, FEV, FEZF2, FGB, FGD1, FGD3, FGF13, FGFR2, FHAD1, FHOD1, FIG4, FIGN, FILIP1, FKBP1A, FKBP2, FKBP8, FLG2, FLNB, FLT4, FMN1, FMR1, FNIP1, FOCAD, FOLH1, FOS, FOXA1, FOXC1, FOXG1, FOXI3, FOXJ2, FOXK1, FOXK2, FOXN1, FOXN3, FPGT, FREM2, FRMD1, FRS2, FSIP1, FSIP2, FSTL5, FUBP3, FXN, FXR2, FYB1, FZD7, FZR1, GAB1, GABRA2, GABRA5, GABRB1, GAD1, GALNS, GALNT2, GALNT4, GALNTL6, GAREM1, GATC, GATM, GBP1, GBP3, GBP4, GCGR, GCNT1, GCSH, GDAP2, GDF5, GEMIN2, GIMAP4, GIN1, GIPR, GK, GLDN, GLG1, GLI2, GLIS3, GLS2, GLUL, GLYR1, GML, GNAS, GNB1L, GNPNAT1, GOLGA2, GOLGA4, GOPC, GORAB, GP1BA, GP6, GPAT3, GPCPD1, GPD1, GPNMB, GPR101, GPR141, GPR143, GPR152, GPR156, GPR158, GPR179, GPR32, GPR83, GPR88, GPSM1, GPSM3, GRAMD1B, GRAP2, GRB10, GRB14, GRIA1, GRIA4, GRIN2B, GRIPAP1, GRM3, GRM7, GSN, GTF2H4, GTPBP1, GUCY1A2, GUCY2D, GUF1, GXYLT1, HAND2, HARS2, HAS3, HASPIN, HBQ1, HBS1L, HCN4, HDAC7, HELLS, HELZ2, HES7, HEXIM2, HGS, HHAT, HHLA2, HIC1, HINT1, HJURP, HKDC1, HMBS, HMCN1, HMGB1, HNRNPAB, HNRNPC, HNRNPF, HNRNPH1, HNRNPL, HOXA3, HOXA5, HOXB3, HOXC11, HOXC12, HOXC5, HOXD11, HOXD12, HP1BP3, HPGDS, HPSE2, HSCB, HSPA4, HSPG2, HTATIP2, HTR2A, HTT, HUWE1, HYKK, HYOU1, IBSP, IDE, IFI44L, IFNAR1, IFT140, IFT43, IFT81, IGDCC4, IGF2BP2, IGFBP4, IGLON5, IGSF1, IGSF10, IGSF22, IGSF9, IGSF9B, IKZF4, IL17RA, IL1RN, IL22RA2, IL27RA, IL36R, IL6ST, ILDR1, ILDR2, ILF3, IMPG2, INA, INAFM2, INCENP, ING1, INMT, INO80B, INO80D, INPPL1, INSC, INTS7, INVS, IPPK, IQCE, IQSEC1, IRF2BP1, IRF2BP2, IRF2BPL, IRS1, ISM2, ISY1, ITGA10, ITGA5, ITGA7, ITGAL, ITGB3, ITM2A, ITPR1, ITPR3, IZUMO1, JADE2, JAK2, JARID2, JCAD, JPH1, JSRP1, JUND, KALRN, KANSL1, KANSL1L, KANSL3, KARS1, KAT2B, KAT6B, KBTBD11, KBTBD4, KCNA6, KCNB1, KCNC4, KCNE4, KCNH4, KCNIP3, KCNJ15, KCNJ5, KCNK1, KCNQ3, KCTD10, KCTD16, KCTD19, KDM4A, KDM5A, KDM5C, KDM5D, KDM6B, KDM7A, KIDINS220, KIF13A, KIF13B, KIF14, KIF18A, KIF1A, KIF24, KIF26A, KIF2A, KIF3C, KIF9, KLC3, KLF11, KLF2, KLF3, KLHDC1, KLHDC8A, KLHDC8B, KLHL1, KLHL15, KLHL38, KLK10, KLRB1, KMT2B, KMT2D, KMT2E, KPNA2, KRT78, KRT8, KRT86, KRTAP5-1, KTN1, KYNU, L3MBTL3, LACC1, LAMA3, LAMA5, LAMB2, LAMC1, LAMC3, LARP1B, LARP7, LAT2, LAYN, LCAT, LCE1F, LCOR, LCP1, LDB1, LEKR1, LEMD2, LEMD3, LETM2, LFNG, LHCGR, LHFPL4, LHPP, LHX4, LILRB1, LILRB2, LILRB3, LIN9, LMAN1L, LMBRD2, LMNA, LMNB1, LMNTD1, LMO7, LMTK1, LMTK3, LOX, LOXHD1, LPAR2, LPO, LRCH4, LRIG3, LRP10, LRP12, LRP2, LRP2BP, LRP3, LRP4, LRP5, LRP6, LRRC18, LRRC45, LRRC69, LRRFIP1, LRRFIP2, LRRK1, LRSAM1, LTBP2, LTBP3, LURAP1L, LXN, LY75, LYPD8, LYPLAL1, LYRM1, LYRM9, LYST, LZTFL1, LZTS3, MACF1, MACROD1, MAGEL2, MAGI2, MALT1, MAML1, MAML2, MAN1C1, MANBA, MANF, MAP1B, MAP1LC3B2, MAP2K3, MAP2K5, MAP2K7, MAP3K11, MAP3K5, MAP3K8, MAP4, MAPK13, MAPK1IP1L, MAPKBP1, MARK4, MAZ, MBD6, MBLAC1, MBNL1, MBOAT2, MCF2L, MCM3AP, MCM4, MDGA1, MDN1, MED1, MED12L, MED15, MED23, MED25, MED7, MEF2A, MEF2C, MEGF9, MEIS1, MEMO1, MEP1B, METTL15, METTL25, MEX3A, MFHAS1, MFSD6, MGAM, MGAT4D, MGAT5, MIA3, MIB1, MICALL1, MICB, MILR1, MIP, MIPEP, MIPOL1, MIS18BP1, MKRN3, MLC1, MMEL1, MMP1, MMP11, MMP14, MMP20, MMP3, MMRN1, MN1, MOB2, MOB3B, MOBP, MON1B, MORN1, MPL, MPLKIP, MRAP2, MROH5, MROH6, MRPL10, MRPL12, MRPL3, MRPS17, MRTFA, MS4A12, MS4A3, MS4A7, MSI1, MSRA, MSRB3, MST1, MTA1, MTA2, MTAP, MTDH, MTHFD1, MTHFD2L, MTHFSD, MTMR11, MTMR4, MTUS1, MTX1, MUC1, MUC2, MUC4, MUC5AC, MUC6, MUS81, MX2, MYH11, MYH15, MYLK, MYO15A, MYO18B, MYO19, MYO1C, MYO1D, MYO6, MYO9B, MYOCD, MYOF, MYPN, MYRF, MYSM1, MYT1, N4BP3, NAA11, NAA25, NAA38, NAB2, NAGLU, NALCN, NALF1, NALF2, NANOS1, NARS2, NAT14, NAV3, NBAS, NBEA, NBN, NCAM1, NCAPH2, NCOA5, NCOR1, NCOR2, NCR2, NCR3, NDOR1, NDP, NDST2, NEFM, NEIL2, NEIL3, NEK11, NEK9, NEMP2, NEU2, NEU4, NEURL1, NEUROD4, NFAT5, NFATC2, NFATC2IP, NFATC3, NFATC4, NFE2L3, NFIC, NFX1, NHSL1, NID1, NINL, NIPBL, NISCH, NKD2, NKX2-2, NKX2-5, NLRP12, NLRP14, NLRP3, NME6, NME8, NME9, NMNAT3, NNMT, NOL12, NOL4, NOP14, NOS1, NOTCH4, NOVA2, NOXO1, NPAS1, NPEPPS, NPM2, NPR3, NPRL3, NPY1R, NPY2R, NR1D1, NR3C1, NR4A2, NR4A3, NRCAM, NRG3, NRG4, NRXN2, NRXN3, NSUN3, NT5C, NTAN1, NTMT2, NUMA1, NUP133, NUP153, NUP155, NUP160, NUP210L, NUP43, NWD2, NXPE4, NYAP1, OAS3, OASL, OBSCN, OCA2, ODF2, OLFML2B, OPA3, OPRK1, OPRL1, OPTN, ORAI2, ORMDL1, OSBPL1A, OSCP1, OSGIN2, OSMR, OTOL1, OTUD7B, OVCH2, OVOL2, P2RX7, PABPC4, PABPN1, PADI4, PADI6, PALB2, PALD1, PALM2AKAP2, PAN3, PAOX, PAPOLA, PAPOLG, PARD3B, PARN, PARP12, PARP8, PARP9, PATE2, PAX2, PAX5, PBRM1, PBXIP1, PCBP3, PCDH1, PCDH10, PCDH11X, PCDH8, PCDH9, PCDHA4, PCDHB4, PCDHGA10, PCDHGC3, PCED1B, PCGF5, PCLO, PCNX3, PCOLCE, PCOLCE2, PCSK5, PCYOX1, PDCD11, PDE3A, PDE3B, PDE4A, PDE4C, PDE4DIP, PDGFRB, PDGFRL, PDHA2, PDHX, PDIA2, PDIA5, PDLIM1, PDLIM2, PDLIM7, PDZD2, PDZRN4, PEAK1, PEF1, PELI1, PER1, PER2, PER3, PFAS, PFKFB2, PGBD1, PGK1, PGLYRP3, PGPEP1L, PHACTR1, PHACTR2, PHC1, PHC2, PHF1, PHF20, PHF21A, PHF3, PHF8, PHLDA1, PHTF1, PIANP, PICALM, PID1, PIDD1, PIF1, PIGF, PIK3CA, PIK3CD, PIK3R3, PINK1, PINX1, PIPOX, PITPNM1, PITPNM2, PJA1, PKD1, PKD1L1, PKD1L3, PKIB, PKN3, PKNOX2, PKP3, PLA2G10, PLA2G12A, PLA2G15, PLAC8, PLAGL1, PLCB1, PLCB2, PLCE1, PLCG2, PLCH2, PLCL1, PLEKHA7, PLEKHG4, PLEKHG5, PLEKHG7, PLEKHH1, PLEKHM1, PLEKHN1, PLEKHO1, PLK1, PLOD1, PLOD2, PLXNA1, PLXND1, PMEL, PMEPA1, PMPCA, PNKD, PODXL2, POFUT3, POGZ, POLA1, POLA2, POLDIP2, POLG, POLI, POLK, POLN, POLQ, POLR2E, POM121L2, POU2F2, PPARA, PPFIA1, PPFIA2, PPFIA4, PPFIBP1, PPIL6, PPM1B, PPM1G, PPP1R11, PPP1R18, PPP1R1B, PPP2R2A, PPP2R5D, PPP4R3A, PPP5C, PPP6R1, PPRC1, PPT2, PRDM1, PRDM15, PRICKLE3, PRKAA2, PRKAB1, PRKACB, PRKAG2, PRKAR2A, PRKCSH, PRLHR, PRMT5, PROCR, PROM1, PROX2, PRPF40A, PRPF6, PRPH, PRR12, PRRC2A, PRRC2B, PRRT1, PRSS2, PRSS23, PRSS33, PRTFDC1, PSD, PSMB11, PSMD9, PSME4, PTCD1, PTCD3, PTH1R, PTK2B, PTN, PTPDC1, PTPN13, PTPN14, PTPN23, PTPN3, PTPRJ, PTPRK, PTPRM, PTPRS, PUM2, PXDN, PXN, PXYLP1, PYGL, PYGO2, PYROXD2, QTRT1, RAB11FIP4, RAB27B, RAB33A, RAB35, RAB38, RAB40C, RAB6A, RAB9A, RABEPK, RAD23B, RAD9A, RADIL, RAET1E, RAI1, RAI2, RALGAPA2, RALGPS2, RAMP2, RAP1GAP2, RAPGEF2, RAPGEF4, RAPGEF6, RAPH1, RARA, RARG, RASAL1, RASIP1, RASSF6, RAVER1, RBM15B, RBM20, RBM43, RBMS1, RBMS3, RBPJ, RC3H1, RCSD1, RD3, RDX, RECQL5, REEP1, RERE, RERG, REV3L, REXO1, RFC1, RFLNA, RFX2, RFX4, RGL2, RGL3, RGMB, RGS19, RGS7, RHEBL1, RHOQ, RIC8B, RIF1, RIGI, RIMBP3, RING1, RIPOR3, RNASEH2B, RND3, RNF19B, RNF220, RNF41, RNF43, RNFT2, RNPEPL1, ROBO1, ROBO3, ROPN1L, RP1L1, RPAP1, RPGRIP1, RPH3A, RPL3, RPLP2, RPP14, RPS6KA2, RPS6KB1, RPS6KB2, RPTN, RRAS, RRM2, RRP1B, RRP8, RSBN1, RSF1, RTN1, RTN4, RTN4RL2, RUSC1, RXRB, RYR1, RYR2, RYR3, S1PR3, SACK1B, SACK1F, SALL1, SAMD4A, SAMD8, SAMHD1, SAPCD2, SART1, SAXO6, SBNO2, SCAMP5, SCN1B, SCN5A, SCNN1D, SCRIB, SCRN2, SCTR, SDCBP, SDCCAG8, SDK1, SDK2, SEC16B, SEC22A, SEC31B, SELPLG, SEMA3B, SEMA4D, SEMA6D, SERBP1, SERHL2, SERPINB10, SERPINB11, SERPINB13, SERPINB9, SESN2, SETBP1, SETD1B, SETD7, SEZ6, SEZ6L2, SFXN3, SGIP1, SH2B1, SH3BGRL2, SHANK1, SHANK2, SHANK3, SHBG, SHISA5, SHROOM3, SIAE, SIGLEC1, SIK1, SIPA1, SIPA1L3, SIRPB2, SIRPD, SIX3, SIX4, SKOR2, SLBP, SLC11A2, SLC14A2, SLC16A1, SLC16A13, SLC16A6, SLC16A9, SLC17A3, SLC17A4, SLC17A5, SLC1A1, SLC1A3, SLC23A2, SLC23A3, SLC24A3, SLC25A20, SLC27A3, SLC2A4, SLC2A4RG, SLC30A10, SLC30A7, SLC35B3, SLC35D4, SLC35E2B, SLC35F5, SLC38A4, SLC38A6, SLC38A9, SLC39A12, SLC39A13, SLC44A1, SLC44A4, SLC45A1, SLC45A4, SLC4A3, SLC5A9, SLC67A1, SLC6A14, SLC6A4, SLC6A7, SLC7A8, SLC9A5, SLC9B1, SLCO5A1, SLIT1, SLITRK3, SLITRK5, SLK, SLX4IP, SMAD3, SMARCA1, SMARCA4, SMARCC1, SMARCC2, SMARCD1, SMC2, SMCO4, SMG5, SMIM29, SMURF1, SNRPD1, SNTG1, SNX10, SNX13, SNX24, SNX27, SNX29, SNX31, SNX32, SOBP, SOCS7, SORBS2, SORBS3, SORL1, SOST, SOX2, SOX4, SOX7, SP110, SP5, SPATA24, SPATA31D1, SPEF1, SPEM1, SPEN, SPG11, SPHK2, SPICE1, SPIN2A, SPINK6, SPIRE2, SPOCD1, SPOPL, SPPL2B, SPRR1B, SPRY1, SPSB1, SPTBN1, SPTBN5, SPTLC2, SPTSSB, SQLE, SRA1, SRCAP, SREK1IP1, SRGAP2, SRGAP3, SRGN, SRRM2, SRRT, SRSF10, SRSF8, SSBP3, SSC5D, SSR2, ST6GALNAC4, ST8SIA6, STAB2, STAG1, STAG2, STAG3, STAP1, STARD13, STARD9, STAT2, STIM1, STK26, STPG1, STX1B, STXBP5, STXBP5L, SUB1, SUFU, SUGCT, SUGP1, SUN2, SUSD5, SV2A, SVEP1, SVIL, SYCP2L, SYCP3, SYN2, SYNE1, SYNGAP1, SYNJ2, SYT14, SYT2, SYT6, SZT2, TAC4, TACC2, TADA1, TAF15, TAF1B, TAF6L, TAGLN2, TAL1, TANGO2, TANK, TAPBPL, TARBP1, TAX1BP1, TBC1D8B, TBC1D9, TBC1D9B, TBX15, TBX2, TBX6, TCERG1L, TCF15, TCF24, TCF7L2, TCP11, TDRD15, TDRD9, TDRP, TECPR2, TECTA, TEF, TET2, TET3, TEX44, TFRC, TG, TGFBR3, THAP4, THAP6, THBS3, THOC1, THOC7, THOP1, THSD1, TIGD2, TIMD4, TIMM17B, TIMP3, TINAG, TLN2, TLR3, TMCC2, TMEM102, TMEM120A, TMEM131, TMEM132C, TMEM156, TMEM171, TMEM176B, TMEM178B, TMEM179B, TMEM18, TMEM212, TMEM231, TMEM68, TMEM86B, TMLHE, TMOD1, TMPRSS11E, TMPRSS11F, TMPRSS2, TMPRSS6, TMSB4X, TMTC1, TMTC4, TMX2, TMX4, TNF, TNFRSF19, TNFRSF21, TNFRSF9, TNFSF11, TNFSF15, TNNI3K, TNPO3, TNRC18, TNRC6A, TNRC6B, TNS1, TOM1L1, TOR1AIP2, TP53, TP53BP1, TP63, TPCN2, TPO, TRAF5, TRAF7, TRAK1, TRAPPC9, TRERF1, TRIM26, TRIM28, TRIM33, TRIM38, TRIM44, TRIM5, TRIM58, TRIM63, TRIM8, TRIO, TRIOBP, TRIP4, TRIT1, TRPC6, TRPM8, TRRAP, TSEN54, TSHR, TSHZ1, TSKS, TSLP, TSPAN32, TST, TTC16, TTC38, TTC39A, TTC39B, TTC6, TTI2, TTLL5, TTLL7, TTLL9, TTN, TTYH1, TUBGCP2, TUFT1, TULP4, TUSC2, TWF2, TXLNG, TYMP, U2AF1L4, U2AF2, UBA7, UBASH3B, UBE2E2, UBE2O, UBE2Q2, UBE3A, UCP2, UGT2A1, UGT3A2, UHRF1, UIMC1, ULK1, UNC13A, UNC5A, UNC5C, UNC79, UNC93A, UNCX, UNKL, UPP2, URB2, USH2A, USP1, USP19, USP24, USP25, USP5, USP6NL, USP9X, UST, UTP3, UTY, UVRAG, VARS2, VAV1, VPS13B, VPS13D, VPS33A, VPS4A, VPS52, VPS54, VSIG10, VSTM1, VSX2, VWA5B1, VWA7, WBP2, WBP2NL, WDFY3, WDFY4, WDR20, WDR33, WDR36, WDR4, WDR46, WDR48, WDR70, WDR76, WDR86, WDR97, WIPF2, WIPI1, WIZ, WNK1, WNK2, WNT1, WNT3, WNT4, WNT7B, WWC3, WWOX, XBP1, XIRP1, XKR4, XKR6, XPO6, XPR1, XRN1, XYLB, XYLT1, YIPF5, YLPM1, YOD1, YPEL2, ZAN, ZBTB1, ZBTB11, ZBTB40, ZBTB41, ZBTB44, ZBTB5, ZBTB7B, ZC3H10, ZC3H4, ZC3HC1, ZCCHC14, ZCCHC4, ZCWPW1, ZDHHC1, ZDHHC14, ZDHHC18, ZDHHC19, ZDHHC3, ZFAT, ZFHX3, ZFHX4, ZFP36L2, ZFP42, ZFPM1, ZFTRAF1, ZFYVE26, ZFYVE28, ZIC3, ZKSCAN1, ZMIZ1, ZMYM4, ZNF408, ZNF740, ZPR1, ZSCAN20, ZSCAN21, ZSWIM6, ZSWIM8, ZYX, ZZEF1
